Paper: PMC7910446
Source: Rummagene, which extracts columns of genes from supplementary tables. Genes are given as human symbols even where the study used another organism, and not in the table's order.

Column: 41392_2020_Article_443.nxml--CYP
Caption: system is concerned CYP enzymes are important as they generate by ω-hydroxylated HETEs (6-, **1**)  Relevant human CYP epoxygenases contributing to the formation of EETs and their distributionProCYP1A2CYP3A4CYP3A5CYP2C8CYP2C9CYP2C18CYP2C19CYP2J2sEH
Genes (8): CYP3A4, CYP1A2, CYP3A5, CYP2C19, CYP2J2, CYP2C9, CYP2C8, CYP2C18

Column: 41392_2020_443_MOESM1_ESM.docx-0-CYP
Caption: Marked version of revised manuscript
Genes (9): CYP3A5, CYP2C9, CYP3A4, CYP2C8, PPIG, CYP2J2, CYP2C18, CYP2C19, CYP1A2
